Paper: PMC10339095
Source: Rummagene, which extracts columns of genes from supplementary tables. Genes are given as human symbols even where the study used another organism, and not in the table's order.

Column: JCMM-27-2004.pdf-4-Unnamed_2
Genes (23): AOC3, CALB2, CAPN9, CEACAM7, CES1, CHGA, CLCA1, DCD, DERL3, EPX, HLA-A, IL1RN, JCHAIN, KRT16, KRT17, MCEMP1, OLFM4, PGK2, PRPH, RPS4Y1, SULT1A1, TMCC3, UCHL1

Column: JCMM-27-2004.pdf-5-Unnamed_2
Genes (31): AAMDC, ACTN3, CPS1, CRIP1, EIF1, FCGR2A, HSPA4L, KRT7, MRPL16, NOS2, NQO1, PIGR, PYCR1, RPL13, RPL19, RPL22L1, RPL23, RPL24, RPL27A, RPL28, RPL3, RPL31, RPL35, RPS11, RPS17, RPS26, SAA1, SERPINA1, SERPINA3, SERPINB6, UQCC3
